Paper: PMC13645036
Gene lists read by software from the paper's tables and supplementary files (Rummagene). Names were converted to human gene symbols, whatever the organism studied; row order is not kept.

Column: pone.0357378.s002.xlsx-sup_3-Unnamed_2
Genes (372): ABCA6 ABCA9 ABCB1 ABHD17B ACSL6 ACTG2 ACTR3B ADAM33 ADCYAP1R1 ADGRA3 ADH1C AKAP12 AKAP7 ALDH3A1 ALPG ANK2 ANKRD26 ANKRD29 ATF3 ATP11B AXIN2 BCHE BCL11A BCLAF1 BCO2 BIRC3 BRD1 BTBD3 C1QTNF4 C4BPA C8orf88 CA4 CACHD1 CACUL1 CAPN6 CASP8AP2 CAVIN2 CBLN4 CCNA1 CCND2 CCNJ CCNL1 CD14 CD59 CD79B CDC14B CDK19 CDK8 CDKN1A CFAP251 CLCA4 CLDN5 CRABP1 CRIP1 CRYAB CSF2RA CSN2 CSRNP1 CSRNP3 CT45A1 CT45A3 CT45A5 CT47A1 CT55 CTAG1A CTAG2 CXCL2 CXCL3 CYP26A1 CYP2C8 CYSRT1 DAZL DCAF1 DCAF4L2 DCT DEFB110 DEPDC5 DNMT3A DSTYK EDN3 EFNA1 EFNA4 EGR1 EIF1 EIF5 ELAC1 ELF5 ELOVL4 EMP1 ENC1 FAT2 FBXL4 FCGR2B FERMT1 FERMT3 FMR1NB FNIP1 FOLR1 FOSB FOXC1 FPR1 FREM1 FXYD1 GAGE12G GAGE12I GAGE2B GAGE4 GAGE5 GAGE6 GCNA GDF10 GDPD5 GEMIN4 GIPC2 GLB1L2 GNAL GNG11 GPNMB GPR161 GPX2 GREM2 GSPT2 GYPE H2AB1 H2AB2 HACD1 HBA2 HDDC2 HDGFL1 HERC5 HLF HORMAD1 HSPA2 HSPH1 HYAL1 ID4 IGFBP6 IGSF10 IL32 IL6ST INMT IRX4 ITGAM ITGB2 ITGB8 ITPKB IVNS1ABP KANK1 KANK3 KCNE1 KCNG1 KCNMB2 KIAA0825 KLF2 KLF3 KLF5 KLF9 KLHL9 KLK10 KRAS KRT17 KRT23 KRT81 LHX3 LHX6 LRCH4 LRFN5 LRP12 LRRC2 LRRN4CL LRRTM2 LTBP4 LZTS3 MAB21L2 MAEL MAGEA1 MAGEA4 MAGEA8 MAGEA9B MAGEB2 MAGEC1 MAGEC2 MAP3K7 MCCC1 MCM7 MDFI MDK MDN1 MED12L MGARP MICALL1 MID1 MMRN1 MOCS1 MPC1L MPZL3 MUC16 MUC7 MYCL MYH11 MYLK MYO10 NAALAD2 NCS1 NDRG2 NDUFAF4 NES NFIB NMRK2 NPB NPIPB3 NR4A1 NR4A3 NRIP2 NRN1L NRXN2 NUFIP1 OBI1 OPTN OR11H12 OSR1 OXSR1 OXTR PAGE2 PAGE5 PAK5 PAMR1 PCDH9 PDE1C PDGFA PDXK PEAR1 PEG3 PHF10 PID1 PLAU PLCH1 PLPP3 PNMA5 POMC PPP1R15A PRAMEF5 PREP PRKD3 PRKX PROM1 PROSER1 PSORS1C2 PSTPIP2 PTGES PTGFR RAMP1 RANBP6 RAPGEF2 RASGRP2 RBM15B REC8 RELB RFPL4B RGCC RGS11 RHOJ RIPK4 RNF180 RNF186 RNF38 ROBO3 ROPN1B RPA4 RPIA RPL3L SAMD5 SCARA5 SCN3A SCN4B SDHAF3 SERTAD2 SESN2 SFPQ SFRP1 SFT2D2 SHANK2 SINHCAF SIRT5 SLC13A2 SLC16A4 SLC23A2 SLC34A2 SLC6A14 SLC7A3 SLIT2 SMIM8 SOBP SOX10 SOX15 SPACA9 SPANXA1 SPANXA2 SPRY2 SRRT SSX2 SUSD6 SVEP1 SYCP3 SYNE1 TAC1 TACSTD2 TAGLN TATDN2 TBC1D5 TBX18 TCEAL7 TCF7L2 TCP11L2 TEX10 TFCP2L1 TIGD7 TKTL1 TLE4 TMEM132C TMEM178A TMEM88 TNFRSF10B TNRC6C TP53BP2 TP53INP1 TPD52L1 TPM4 TPR TRABD2B TRDMT1 TRIM2 TRIM29 TRIM55 TRMT44 TRPM3 TSGA10 TSHZ2 TSLP TSPAN6 TTBK2 TUBA3D TUBA3E UACA UNC13D USP19 USP53 VCX VCX2 VCX3A VCX3B VCY VGLL1 VGLL3 VSTM1 VTCN1 WASF1 WDR86 WNT11 XAGE2 XAGE3 YBX3 YLPM1 YPEL4 ZBED4 ZFTA ZNF202 ZNF232 ZNF331 ZNF391 ZNF705A ZNF93

Column: pone.0357378.s002.xlsx-sup_3-Unnamed_14
Genes (38): ACSL6 AKAP12 BHMT2 CBLN4 CCND2 CDC14B CLDN5 COL16A1 CRABP1 CXCL2 CXCL3 FOLR1 FXYD1 GDPD5 GIPC2 HBA2 HLF HSPA2 ID4 IRF7 KLK10 LHX3 MAB21L2 MAP3K7 MMRN1 MOCS1 NDRG2 PCDH9 PTGFR RASGRP2 RGS11 SHANK2 SLC34A2 SLIT2 SYNE1 TMEM88 WFDC2 ZNF331

Column: pone.0357378.s004.docx-0-Gene_symbol; pone.0357378.s005.xlsx-S-Fig_2a-Fig_2a_Relative_expression_in_BC_cell_lines; pone.0357378.s005.xlsx-S-Fig2b-Fig_2b_Relative_expression_in_breast_Tissues
Genes (8): AKAP12 BHMT2 CCND2 CDC14B HLF KLK10 LHX3 MAP3K7
